Source: Rummagene, which extracts columns of genes from supplementary tables. Genes are given as human symbols even where the study used another organism, and not in the table's order.

Genes (918): EGLN3, GPR137C, GPATCH4, FTSJ3, MRPL48, ILRUN, RTL9, ABHD3, PPEF2, HSD17B12, GPX3, ZNF233, ENKUR, HHIP, SPMIP4, SRSF6, LAMA4, KLHL23, C1QL3, PCYT1B, SLITRK1, SMG8, GRPEL1, FAM53A, C2orf42, MSMO1, TNFRSF1A, CLIC5, STX12, MYO10, ERMP1, TEP1, TXNDC11, NRP2, C1R, NPY1R, KLF7, OLR1, KLHDC4, TMTC1, DNAJC18, DNAJA4, VSIG4, YWHAG, ROR2, MGARP, STMN2, VAMP8, SLC17A6, RSRC1, SUCLG2, AQP4, JADE3, TRIP13, DCLRE1B, RAB3GAP2, RGS9, ABCD2, RRH, HBP1, ATP1A2, NALCN, GPT2, TIMM22, PMP2, B3GAT1, CDK5RAP2, TM6SF1, MRRF, TSPYL1, POFUT1, IMPG1, GBE1, CRIM1, IRF8, PCDHB4, PIP4K2A, LDAF1, CHST11, BEND5, PDE8A, RP9, PARP4, GSDME, MEX3B, BRPF1, CHST1, FKBP4, ALDH1L1, SDR16C5, FABP12, SERPINB9, ADGRF5, SLC20A2, ZNF462, SNRK, EIF2AK4, ARHGAP6, HSPA12A, ITM2A, SRRD, SPR, ARHGEF5, RNF112, DDX3X, NOLC1, CCNJL, WSB1, GCLC, TGFA, CHRNB1, PGCKA1, PLPP2, ZC3H4, ATP2A2, PLA2G4A, RELA, PCMT1, HERPUD2, ZMYND12, PTER, LUZP2, MACF1, ADAMTSL4, PRPS1, CCDC40, KCNQ5, THYN1, RAB8A, FASTK, PINX1, RAD51C, NUP214, NDUFAF3, HCN1, SLC4A7, OPTN, EPHA4, SEPTIN10, PAMR1, ADCY10, KIF13A, SGK1, PDK1, OCIAD2, UBXN8, UBE2D1, GSTCD, CHRNB3, EBF2, UGT8, VAPB, DHODH, NEFM, FRG1, KCTD20, AUNIP, CCL4, RCN1, ADORA2B, RAB2A, NOB1, BDNF, ACTR5, GFER, ARHGAP10, ZNF124, SEC23B, ZMAT4, RAB29, PLIN2, STIP1, PCDH9, PRKN, FKBP1B, DIAPH1, SERP1, S100PBP, HDDC2, VDAC2, ZNF646, CNPY4, ZDHHC7, CFAP276, MED10, PSMD14, EXOSC7, LRRC38, POC1B, SORD, PCSK1, DROSHA, FRMPD2, CPED1, NPAT, STK39, ZNF75D, NEK6, HSPB8, HP1BP3, DHX58, NXPE3, SLC19A3, JAG1, DDAH1, TMEM220, LGALSL, POLH, PKIG, RARB, SLC33A1, HGF, KNOP1, MAPK9, ASXL1, PAPSS2, PCNX2, EMCN, MERTK, CDHR1, PFKFB2, MARCHF11, BTG2, SYNE1, LDHD, EPHA5, NTM, TOP6BL, MPP4, DOCK11, TRIM37, MEAF6, PDLIM5, CDS1, CDKN1C, PSMC1, ZNF584, LRRC36, PLCB1, PRUNE2, NETO1, KHDRBS3, HSPH1, MCM3, SNX18, GLRB, ZIK1, EYA4, PFKFB3, RNF141, NHLRC1, ATP6V0A4, NETO2, FGF10, EPS15, ZBTB49, MTHFR, NT5E, PIERCE1, PRDM8, RBM41, PPTC7, KDM4C, DDX25, FAM163A, PLD2, ELOVL7, TSLIG3A, GLDC, HIGD1A, LHX9, DPH7, DGKB, RBSN, FAM124A, CA3, SERTAD4, REXO2, CFAP251, ZNF346, TMEM248, TSPAN6, SLC19A2, RCL1, ERCC3, SDHAF4, AMIGO2, USP43, PANK3, JAM2, NUCKS1, SNX10, SPEF1, CSRP1, RGS7, CHRAC1, DTWD2, TBC1D30, MESD, ATRIP, P2RX3, DENND2B, NTN4, ATP6V0D2, VDAC3, FANCG, SAMD7, DOK3, SELENOK, MBTPS1, FBXO16, COQ4, PLCG2, GNAI1, USP31, INTS10, FGFR1, AHNAK2, CNNM3, KDM4D, TCOF1, PRMT5, ALPK3, GSAP, VPS13B, FBXL14, DARS2, NEDD9, WDR64, PIK3AP1, CNKSR2, KIF18A, SMAD3, IFIT2, ADGRG2, PGM2, ZNF536, FAM184A, ANO3, SEMA5B, TCP11L2, S1PR1, DUSP4, ARHGAP24, EPHA2, MRNIP, MYL12A, TRIM25, ATP6AP2, RAD51AP1, GPM6B, TIMM21, DKK3, SNX33, SUPT3H, TP53, FGF9, NOP16, EDEM1, AHSA1, RBM22, PBLD, EIF2B5, RPS20, TIMP1, HEXIM1, TGM1, TMC1, CHRNA5, SPOCK3, PHF7, MCL1, ENDOV, SLC40A1, SLC6A6, USF1, SFRP1, STK32A, SYT4, TESC, CPE, ARL8B, KIAA0930, JAK1, SPRY2, ECEL1, KCNC2, NBR1, DCAF12, CNTN5, HSF2BP, GUCY1A1, RAB9B, PPP1R18, PFDN1, DNAJC6, IRAK2, NARS1, PDHX, ANGPT1, WDR17, NUAK1, LGI2, CCND1, COL3A1, DNAH2, PPIE, CCSAP, GAK, PHLDB2, C19orf18, RBPMS, CCKBR, RAB41, ZNF875, AHCYL2, ADCYAP1, FAM216A, RHOQ, NHSL1, ANGPTL1, PHF13, SLC6A16, RC3H2, TMEM242, NDRG4, NEFL, SF3B4, SLC2A3, UCHL1, COL6A1, ANK3, NAPB, NDUFS1, NAE1, AMOT, HADH, CTXN2, ANXA4, ANKRD34B, KASH5, CENPI, STC2, ST20-MTHFS, TDRP, NBEA, ITGB1BP1, SCPEP1, LY6G5C, ADCY1, VMP1, FYB1, UNC13C, VPS29, CIT, SPHK1, DDX1, CABLES1, DIPK1C, GABRA1, MARK1, ISL1, RIT2, JAZF1, FOXN3, SLC12A7, CMC4, OSCP1, PANX2, RGS20, TMCC3, UBIAD1, EPB41L2, HS6ST2, NRN1, CHCHD1, ZSCAN2, COL24A1, CLPTM1L, PCNT, DDX27, ZNF385B, KCNN2, ZNF473, PARP16, CFAP20, RAB28, ELAVL4, EIF5, PTGFRN, KIF5C, CCT2, ARHGEF7, KIF12, PDE6C, SERAC1, DARS1, DSCAM, SLC6A15, FUBP3, KANK1, MAP2K3, CHRNA3, YJU2B, SVOPL, RABGGTB, MPDZ, LGI1, EPB41L3, CCNE1, ADGRL4, FABP7, PHACTR1, CARTPT, LNX2, GLCCI1, LRRC8C, MTMR9, ATG13, GTF3A, NSF, PTPRT, VCAM1, BLTP3A, GNL3L, C9orf153, CAPN15, NCOA5, SLC25A12, GDE1, SNTG1, GNA12, ASPM, PTPN1, B3GALT9, MSN, FAM81A, HTR1F, FAM131A, ETFDH, EPHX2, FHIP2B, EVC, RMP64, RFX3, ZNF276, GPR19, PCARE, DNAH3, KCMF1, ANO5, E2F3, TRIAP1, GGH, TFG, PRELID3A, MINDY2, IDI1, SEMA3D, SACM1L, RABGAP1L, MRPL21, MAP3K21, TNS1, HORMAD2, RORA, TRH, ABCB4, ADORA2A, UBE2H, BCHE, SESTD1, KDM5B, TSPAN5, SULT4A1, EIF4G3, ECPAS, DNAAF1, HPS4, ERRFI1, CASP8, ZMYND19, TMC3, ANKRD55, PPP1R1C, NAIP, CHRDL1, IGF2BP3, DUSP1, MAT2A, GRK3, LEPR, RCOR1, GIMAP4, XPNPEP3, KCNK9, ZNF589, SGCE, ATP6V1G1, TSNAXIP1, IGFBP2, USP2, ALDH3B1, PPP1R1A, MIDEAS, CSPG5, STAT6, DUSP6, EIF1AD, PADI2, NAV1, NDE1, REXO4, SATB1, RNF25, BOC, SETMAR, SLC24A1, NELFA, GUSB, KIF1B, SLC7A1, NSMCE2, OSTC, MAP2K4, METTL23, PAFAH1B1, ATF2, PCCA, MYLK3, ELOVL6, ANO2, RTN4RL2, SERPINB1, ACOT12, SERPINE3, DYNLL2, RNF150, PLEK, ITGAV, UBFD1, ZSCAN21, EXTL1, ADNP2, SYT1, HSP90AB1, ADAM22, TRPC7, SLC66A3, RBMX2, ENGASE, SLC27A2, MED1, IL15, SAXO1, IL1RAPL1, SERINC1, IRF9, FREM3, RHEBL1, WEE1, ANO4, GNG4, HMGCS1, JAKMIP2, NIT2, KDM1B, FBXW11, SCN1A, KCNIP4, COL5A2, DGUOK, KCTD7, RNF34, OAF, MTMR1, EREG, SLC38A2, CDCA4, MITF, TADA2A, DIP2B, SLC17A8, FAM76A, SS18, RIN2, MYBPHL, RGS17, FRMPD1, NFKBIZ, ELOA, KIFC1, AMOTL2, TRIM23, MPZL3, MDFIC, DUSP26, SAP30BP, HMGXB4, IKZF4, CLEC5A, ZGPAT, CCT5, CYRIB, MRPS2, GDPD3, TBC1D4, NCF2, ZNF671, SBSPON, SLC6A1, SUMF1, AVIL, RND1, DLG2, ATXN7L2, FHOD3, GCNT4, ZNF202, UACA, BPHL, DPH2, PITPNC1, DISP1, APOD, KCNJ8, DNAJB1, RNF146, ANXA3, ZNF2, CD52, TMEM37, ALDH3A1, ICA1, CPOX, GAD1, NASP, CPLANE2, KLHL13, CNGA4, RSU1, ETV5, HCCS, FRA10AC1, WNK1, ZYG11B, GEMIN4, AKTIP, CTSS, CKS2, MX1, DRC11, OLFM4, LCN2, ACE2, IGF2BP2, CENATAC, NEGR1, SCD, POLE, OTX2, CDKN2C, PARD3, RBMS1, PTPN14, BCS1L, PPP2R2D, BAZ2B, PTTG1, GDPD1, ZCCHC12, AHCYL1, MARF1, PRRG3, KCNV1, RAP2C, CAST, TFRC, ALG2, GPCPD1, ZC3H6, GPR158, TLE4, MAX, TMEM181, RHBDD1, WIPF2, FANK1, KHDRBS2, ANKMY2, ZBTB37, PPP1R12B, PSMG4, MRPL43, MAPK1IP1L, LAMB1, SNRPA1, TXNDC16, SLX4, ZNF576, EPAS1, MTRF1, PNPLA6, FBXO34, IL13RA1, ACIN1, PRKAG2, SQLE, USP45, CLDND1, SCN2A, BMAL2, REELD1, ST8SIA4, MYO5A, ADIPOQ, PEX5L, COQ10B, SLC2A5, SMIM18, TCEA3, UTP4, FGF12, AS3MT, MAEL, DPH6, BCAR3, PTPRD, SRI, SGPP2, CRISPLD1, EPHX3, SH3PXD2B, CXADR, SMYD3, SLC2A10, SGMS1, CACNB2, POPDC3, C5orf15, CALCOCO2, CALCRL, UMPS, SPATS2L, OSBPL6, EPB41, ZNF263, SPATA1, XPR1, MICAL2, LRP8, EFCAB12, PSRC1, ECT2, ZNF367, CCDC80, LANCL2, CHEK2, DFFB, RTL5, CHRNA6, CALML4, NRSN2, ZNF317, BNIP3L, TCP11, RAD52, PYGL, IARS1, GLA, RRM2, PABPC1, KCTD9, RBMS2, CAPN7, PRIMA1, CPAP, UTP14A, ADAM23, ASB3, ARRDC1, ZNF682, ADARB1, SPON1, MMD2, PNP, CTDSP2, PGAP1, PDSS2, ACBD7, TP53I3, NCEH1, SHTN1, RUNDC3B, CCT6B, EDC3, SLC38A4, ZC3H12B, FAR2, TRPM1, RECK, MRPS23, RAB38, ZNF331, HNRNPH3, COBL, CLIC4, STXBP5L, ABCG1, PTRH2, ST3GAL6, KCNH7, FNDC4, STN1, CACNG4, TF, HNRNPA2B1, ATP1B1
Column: NIHMS2009327-supplement-Supp_Data_1.xlsx-S_Table_3-Unnamed_21

Paper: PMC11330665
